Paper: PMC7664125
Gene lists read by software from the paper's tables and supplementary files (Rummagene). Names were converted to human gene symbols, whatever the organism studied; row order is not kept.

Column: 160859_2_supp_577774_qggdgg.xlsx-Sheet1-Gene
Caption: Supplementary Table 3
Genes (124): VEGFA IL15RA CFHR5 APOC3 ERBB3 AXL SERPINB3 ADM ENO2 CD163 PLAU C5AR1 PPIA VIM VTN MGP CFP APOL1 TIMP1 TNFSF13B CTNNB1 S100B S100A12 TNF IFNG CFH RENBP CCHCR1 DKK1 PROCR DEFB4B NOS3 MUC6 PGF C4BPA KLK8 MIF FN1 CD8A CCL2 CCL4 IL6 LGALS3BP APOB IL25 GUSB EGFR CCL17 AREG RBP4 ITLN1 LEP IL32 KRT16 C4B APOE CES2 CFB PLG VTCN1 C1R DSP MMP1 CHI3L1 ANG CCL27 APCS CFHR2 TNFRSF8 EGF FCAR IL2RA GOT2 SDC1 SHBG CFHR1 B2M NGF ADAM8 APOL6 IL19 IL13 PDGFA TP53 CCL5 CD4 PRL HSPA4 SERPINE1 CXCL10 IL17A MKI67 ENG FAS APOL3 MPO IL12B CR1L MDK SELL CD276 KRT1 IL20 RETN VIL1 TERT CXCL8 IL21 AHR FLT1 IL3 C7 TGFB1 KLK6 CFHR4 GSN GPC3 SERPINF1 CX3CL1 CCL28 FGB LGALS3 TYMP C8A

Column: 160859_2_supp_568757_qd19vk.xlsx-gene_list-MMP9
Caption: Supplementary Table 2
Genes (520): HBD TNFRSF1A GPI FGB F8 PGF CD8A CD276 KRT19 DSP APOC1 HSPA4 APOC2 CGB2 CEACAM3 PRTN3 C9 BGLAP OGA GOT2 CFD C6 SPINK1 CCL20 KRT1 NOS3 LIF CCN2 CCL1 ADH7 FABP4 IL7 CCL5 EDN1 IL16 HSP90AA1 C8A APCS IL32 VEGFC APOL2 MBL2 CXCL10 HIF1A CTSG GP6 PON1 IFNL2 IL33 CELA1 ADAM8 IL5 C1QA CD4 IL15 CETP CXCL6 GPBP1 MPG NGF ITLN1 IGFBP4 CCL11 IL38 ALB PDGFA PF4 BTD IL31 TYRP1 KRT16 VIL1 CXCL1 S100A9 CAMP IL2 INHBA IL17A F12 IL20 IL36B ADA NTS C4B ENO2 CCL22 CCL26 RCOR3 CASP3 CCL21 C3 DKK1 IL13 CCL17 MCM6 TNNI3 SERPINC1 TAT REN SELP APOC3 CXCR3 VWF GDA RNASE3 STK4 PPIA SELE C8B IL1RN EGF IGFBP1 LIPG ASL XCL1 CALM3 IL3 APOL5 AZGP1 CCL25 TP53 CCL23 SERPINE1 SERPINA7 ENG S100B CXCL17 PNOC PI3 CHI3L1 CXCL14 F2 BSG GAS6 HMGB1 CCL4 GPT PEPD PRDX3 MMP7 FGF1 APOF IL6ST ITGB1 GDF15 CCL4L2 GSN SERPINA4 SERPINB3 TNFSF11 ADIPOQ NPPA TGFA IL19 GPC3 KLK13 CFB RBP1 FLT1 SERPINA1 IRS2 MAGEA4 CFHR5 SERPINF2 TIMP1 IL12A MICA SDC1 RNLS APOL4 ROBO1 TNFSF13B KLKB1 TGM2 LPA IL36A HCRT TNFRSF8 APOA4 CD40 FGF2 NBR1 C7 MDK FGF19 FASLG ANXA2 PRDX2 APLN FST BMP2 IFNL1 S100A8 GC CFI TNS3 C1QB IL9 CCL27 CFHR2 MMP10 EPHA2 CFHR1 APOL1 APOE C1R LEP LGALS3 FGA TNFSF18 TGFB1 IL24 CTNNB1 TNFSF8 GSR F7 APOM MAPT PTH TNFSF14 IGF2 MDM2 YBX1 TNFSF13 EPHA1 AVP VTN PECAM1 OTOR CCL16 CCL3 APOA1 HPSE IL2RA IRS1 LTB CD163 COMP CXCL5 LAP3 LCN2 CD46 IFNK CR1L MPO CCL28 CLU MUC6 IL37 BCHE ITGB2 CD70 C4BPA LMNB1 FCAR TNNT3 IL36RN ITGB3 AOC3 IL22 B2M NUDT6 CRP TNFSF10 CD59 TNFSF4 APOA2 CFP F5 ACE XRCC5 NPY AHSG FN1 OSM NT5C2 NCAM1 IL27 ADAMTS13 LASP1 APOL3 IL6R MMP8 MMP1 IL4 AFP MIA TNFSF9 APOL6 PIGR CR2 OLR1 CD79A GHRL PRL HGF LTB4R ERBB3 ITGAM IL23A SOD2 FABP3 TFPI CD40LG IL12B CHGA HLA-G CES2 F13B EDA MMRN1 PDGFB IL1B CR1 CRH VEGFA MMP2 CCL7 GUSB IFNB1 BCL2 IGFBP2 ATAD2 IL25 APOH CCL14 CCL13 VCAM1 CCL18 SHBG F9 TIMP2 BDNF MMP3 IL17C CCL2 KITLG SERPINA12 IFNG IL21 C5AR1 F11 HP APOD CTSD KLK6 FGF21 GPX3 HMOX1 APOO HPX LGALS3BP ITGAX CD5L LBP TNFSF12 PROCR TNC IL18 A2M LRRFIP1 CXCL13 CAT ADAM28 SELL CXCL9 CCL3L1 LDLR KL APOB GRN PENK EFNA2 PEG10 C1QC NTF3 IGF1 CPB2 ADAM12 F3 HPGDS IL34 CD44 IFNW1 PAPPA SERPINA3 MRS2 CSF1 SOD1 SCUBE1 IL26 IL11 THBS1 IL1A CSF2 CFHR4 KDR DBI CCL19 CTSS CD200 TF CXCL8 PPBP C2 CALR CD58 IL17B THBD CSTB INPP5D TTR AHR PDGFC PDGFD C8G RETN IL36G NGFR NAMPT CXCL16 ADM RENBP CSF3 DBH IL17D LTA MKI67 EPHX1 PDIA3 TNFSF15 EGFR VTCN1 NID2 F13A1 KLK10 FCN3 C1S XCL2 APOA5 MAP1LC3B RBP4 CORT FGF23 APOC4 PCSK9 ICAM3 TNNT2 PFN1 IGFBP3 CALCA BMP7 ENHO IFNL3 DPP4 F10 FAS IL17F CFH CD24 DEFB4B CCL15 POSTN VIM PRDX5 MGP DCN KLK1 SERPINB8 ITIH4 CXCL12 PLAU SERPINB2 HEXB CCL8 CX3CL1 IL10 C4A CCL24 EPO BMP4 DCXR S100A12 CCHCR1 ACE2 ANGPTL2 ANGPT1 PTX3 DLK1 KLK8 IL6 PLAT AREG MIF SERPINF1 LCAT PLG TXN ORM1 ANG TNFRSF1B TNFRSF11B KLK5 C3AR1 ICAM1 AXL ANGPT2 CDH1 FGG SPP1 TNF PTGDS CIC TYMP TPO TERT CXCL11 IL15RA C5 HAMP

Column: 160859_2_supp_568762_qdg9vk.xlsx-NEUT-node1
Caption: Supplementary Table 7
Genes (9): CXCL10 GPC3 CFB ENG IL15RA CFHR1 B2M PLG CCL2

Column: 160859_2_supp_568762_qdg9vk.xlsx-NEUT-node2
Caption: Supplementary Table 7
Genes (11): MKI67 CD4 CCL2 CCL17 PLG APOC3 SERPINB3 CXCL10 TGFB1 CFHR4 CFHR1
